Gene lists read by software from the paper's tables and supplementary files (Rummagene). Names were converted to human gene symbols, whatever the organism studied; row order is not kept.

Genes (46): PIGZ CEP15 SIX3 BHMT CTRB2 NUP133 CEP68 ABO DCUN1D4 SLC22A3 DCAF16 AOC1 LPL PNPLA3 MAP2K7 PCSK1 WFS1 EPC2 SEC31A CDKN2C ITGB6 RYBP HMG20A PCDH17 FGFR1 SLC2A2 APIP NUS1 FGFR4 PDGFC ZBTB20 G6PC2 AP3S2 HPGDS HMGB1 KDM4B KLF14 METAP2 UBE3C COBLL1 USP48 FAM13A REPS1 PLEKHA1 INHBB SLC12A8
Column: 13073_2022_1036_MOESM10_ESM.xlsx-IR_T2D-GENE; 13073_2022_1036_MOESM6_ESM.xlsx-IR_T2D-GENE; 13073_2022_1036_MOESM7_ESM.xlsx-IR_T2D-GENE
Caption: expressed under each perturbation, which included many of the uniquely colocalized genes (Additional file **10**)  Additional file 10. Protein-protein interactions of uniquely colocalized protein-coding genes under 21 metabolic perturbations each in fat, muscle, and liver cells

Genes (51): ABLIM3 SCARB1 STK38L ADCY5 HOMEZ ALG10B KCNJ15 TBX2 VEGFB CPED1 TLCD2 CIITA QTRT1 DTX1 GPCPD1 SH3PXD2B TSHZ2 SRSF4 TEX9 SLC38A9 DYM CYP19A1 TMEM132C TSC22D1 SF3A2 MMP16 BARX1 NID2 MSANTD1 ANXA5 EMILIN2 ALG10 DMXL1 PCK1 ZNF84 DENND2B RBP4 CRISPLD1 PIGC PCNX1 COL4A2 KIZ PDE8B HAUS8 ABTB1 RAD9A FGFR2 COL5A1 TRIM24 NID1 RPS6KA5
Column: 13073_2022_1036_MOESM10_ESM.xlsx-WHR-GENE; 13073_2022_1036_MOESM6_ESM.xlsx-WHR-GENE; 13073_2022_1036_MOESM7_ESM.xlsx-WHR-GENE

Genes (38): ARHGEF28 GPR180 TMEM106B DGAT2 HPN SULF2 HDHD5 PCSK6 CSF1 AKNA NT5DC1 AGPAT5 USP14 MSR1 IL1RN PRMT6 SLC19A3 SPTLC3 LILRB2 DSTN SLC33A1 GPAM UGT2B17 RANBP17 ZC3H12C GBF1 CDKN1A WASHC2C SNX13 LIPC BNC2 GAS6 PLTP PDE3A RPS6KB1 TRIM2 HP TET1
Column: 13073_2022_1036_MOESM10_ESM.xlsx-TG_HDL-GENE; 13073_2022_1036_MOESM6_ESM.xlsx-TG_HDL-GENE; 13073_2022_1036_MOESM7_ESM.xlsx-TG_HDL-GENE

Genes (381): RTL8C RMND5A DAPK3 CLEC11A CLCN3 MAPK6 GPX1 RBL2 MRPL23 UBE2E3 NEDD9 ATXN2L ITPA AKR1C2 LUZP1 ATRX CYBA PATL1 MYL6 JUN H1-2 LSM4 SRSF7 HP1BP3 S100A16 COX4I1 DLG1 ARID1A CTSD VPS28 GTF2I DTD1 SDF4 BBX USP49 ZNF37A HK2 TPR SCAF11 TAOK1 FAM168B ZNRD2 HSD17B10 MRPL11 LSM7 MAPK3 SMG1 CCDC12 DYNLL1 ECH1 PSME1 TYMP EXOC4 EBP CCNO TRMT61A ENAH FERMT1 NEU1 POP4 FAM53C PPARA CISD3 MED13L G3BP2 PTPN11 USP13 NUP98 NR2C2 ADCY6 DUSP16 EGFR NF1 NUP58 TRIM44 MALSU1 DYNC1LI2 MRPS23 PIP5K1A PLAGL2 ZNHIT1 KLF11 RNF152 ZBTB4 SRSF3 SCD TULP4 ZBTB21 DCP1A RNF181 UBA52 PRDX5 BCL6 CUEDC2 GNB2 FDXR NELFB ARID4A NR3C1 RABAC1 EXOSC4 PHF3 MEF2A SETD7 MRPL28 CHD2 NCOA2 ADAM17 RPS20 HRAS SPRY1 SETD5 ETS2 MGMT STAT3 FTL NFKBIZ NUCKS1 AURKAIP1 CKB NT5C CHMP2A PDE4D B3GAT3 RPL13 GUK1 BAZ1B MCL1 NFIL3 TRAPPC10 TMUB1 WDR82 TRAF2 TSPO GADD45GIP1 TIMM13 MYCBP2 SPTBN1 COX6B1 TNKS NDUFS8 SLC38A2 UBL5 GPX4 FAM110A TNPO3 BANF1 DCXR SOCS7 RALGAPA1 RRP1 BRD2 USP8 KAT6A TRIM21 CBX5 UBE2S MOB2 NCOA1 ARF5 CDC34 SSR4 ARFRP1 BLTP1 CLK4 EIF3I COL17A1 CBFA2T2 NDUFB11 DDX3X NFAT5 WNK1 CUTA RPS12 ZNF460 RPLP0 ANKRD11 SF3B5 SMC1A IRF2BP1 CEP350 REV1 ARHGEF7 ASXL2 USP22 PRUNE2 MBD3 RPS9 LNPEP UBL7 ELOB PPP4C H1-10 AKAP11 MVB12A ALDOA BTAF1 POLR2B HLA-B FKBP8 DIP2B SCAND1 MXD1 CHD1 HLA-C MRPL58 LPIN3 EP300 DDX6 PDLIM4 SNRPB XRN1 TRAPPC4 AFDN POLR2L BPTF CAPNS1 NDUFB9 NDUFS3 SLC19A2 TCF12 POLK AKR1C1 AP2S1 SIK2 MTPN FEM1C S100A4 USP34 CAMSAP2 CFL1 CKS1B FIS1 PBX1 MRPL14 SIN3A HECTD1 CHCHD2 PTMS ELOC CDC14B DRAP1 CHD6 PSMB4 BLTP3A CCSER2 TRUB2 ZNF792 AFF4 COA3 DNPH1 CSDE1 GTPBP6 UBXN7 RPL28 ROCK1 BAX EIF4EBP1 AGPS ZDHHC20 FYCO1 SP1 GSE1 FADS1 CDK5 IRS1 NSMCE1 NUMA1 SUGP2 NIPBL TNKS2 MED13 DPP8 SEL1L GIGYF2 BOD1L1 FOSL2 OAZ1 PYGB SYNC MRPL41 HERC1 CD99 EIF3K RPLP1 SESN3 MRPL55 RPS19BP1 VPS39 ZNF638 CHD8 ACAA2 KLF9 KLF10 MRPL54 PIKFYVE RPL13A PEG10 ABL1 IPO7 MDH2 AKR1B1 EPAS1 MAP1LC3A LGALS1 CHLSN ATP5F1D PRDX4 PRRC2B CORO1B RPS19 DNAJC11 IRF2 KLHDC3 GOLGB1 CHD7 FAAP20 ZNF275 MCRIP2 LONRF3 ARHGEF11 TNFRSF10B CLIC1 MED1 SMARCA2 NDUFB7 DYNLRB1 SETD2 AGL C14orf119 HBP1 TBC1D5 UCHL1 KLF6 PRRC2A GOLGA4 CLMP PHC3 CHCHD10 FGF2 RREB1 LRRK2 HSPB1 LMAN2 RPL18 ZSWIM8 COL4A1 NRIP1 COBLL1 PHKA2 AP1G1 RAB3GAP2 PARD3B VCL BAG5 NSD3 KIDINS220 ECI1 PPP4R3A CASK UROD TSEN34 RPL18A MICOS13 APRT TBC1D14 CERS2 PSMB6 RAPGEF2 DYRK3 SIRT7 COPE SON JMJD1C SH3PXD2A ANKRD17 PRDX6 VPS13A RPS4Y1 POM121 DUSP23
Column: 13073_2022_1036_MOESM10_ESM.xlsx-Fat_ADIP-Gene

Genes (238): C1orf198 FKBP8 OXSR1 AFF1 CDR2 SASH1 REST FUOM MAT2A KIF5B VEZF1 TNIK SMC4 RYBP ATXN7 RIF1 MYH7 OLFM2 PLEKHB2 DSP SLC7A5 SYNJ2 EMC3 LARP4 SURF1 ENAH MTMR3 ICOSLG KIDINS220 CEBPG NIPBL ATP13A3 TLE5 PRKCD HLA-B FNIP1 WAC UNC5B NEDD9 CXCL12 SYNPO2 ARHGEF2 IPO7 S100A2 PKP1 SMG1 OAZ1 SIK1 EBP SFN CHD9 STYXL1 KDM5B TP53I11 PRDX5 H1-4 NOP53 WIPI1 MBP SLC38A1 MED13 NCKAP1 PLD3 CDKN2B WWP1 TRIB3 PSAP TTC9 JUN HLA-A SFXN3 POLK CISD3 ZBTB43 E2F7 RAB9A CBL ELK4 ARHGAP31 PRDX6 KLF11 GDF15 VCAN CUEDC2 NOL3 CYP17A1 NFIL3 ZBTB10 FTL RNASEH2C S100A9 RNF187 PLPP3 SSNA1 ACVR1B MAPK3 SPEN PAFAH1B1 PSMB8 EMC10 FRMD6 XPOT LRP6 SNAI2 USP36 AFF4 PSMB4 NCOR1 BAZ1B PATL1 TNS4 GFOD1 SLC2A3 PEG10 RALGAPB ASB6 BACH1 LMO7 SLC7A1 COL8A1 PLEKHM3 SCN2B DDIT3 ANKRD28 TNFRSF10B KRT5 DLGAP5 ITGA4 LNPEP SF3B1 MTHFD2 NUMBL TGFBR1 ARHGAP23 TUT7 MICAL2 DSG2 PCDH7 CDO1 ARMC8 MAPK6 KRT6A CYP1B1 LONRF3 LUZP1 QPRT DIDO1 FBN1 SLC20A1 KAZN GNL3 PGRMC1 AFDN NECAB3 TNFAIP3 SESN2 H4C8 TLE2 IFRD1 JCAD GDNF TGIF1 LNX2 MYC MDM2 YWHAH KRT7 ALDOA GTPBP2 CCDC93 DUSP16 ZBTB38 MYH10 KRAS LGALS1 STK11 FABP7 GNA13 PRCP APBB2 MAP4K5 JMJD1C HAPSTR1 EZR CTSD LIMCH1 CAMSAP1 RAC3 ARHGAP5 SNTB1 HLA-C CD81 DYRK1A ELN PPP1R15A DUSP8 NOG FLT1 TP53BP2 CDH1 MUC16 VCL OSGIN1 UGCG SCEL GEMIN6 PEX26 PHLDB2 AKR1B1 RNF6 SNX18 TMED1 DMD AZGP1 SH3D19 KMT2C MAFF ASNS FOSL2 ERN1 NUP98 SOCS6 DDX6 KLF6 KIF1B MED13L KLF4 CHD2 VDR RALGAPA1 KXD1 AFAP1 UBAP1 COL12A1 IARS1 HECTD1 ISOC2 CCNF
Column: 13073_2022_1036_MOESM10_ESM.xlsx-Fat_ATOR-Gene

Genes (8): PPP1R10 TMEM41B SOX4 GSTA1 AHCY ZNRF1 DDOST MNT
Column: 13073_2022_1036_MOESM10_ESM.xlsx-Fat_DECA-Gene

Genes (623): NIP7 ANKRD40 BCL9L MEF2A TTBK2 HSPA2 SLX9 ADAMTS1 RBL2 UTRN AKNA ZBTB37 IRF1 ZNF746 SNRNP200 POLK PRDX4 CMTR1 AFDN PHLPP1 PUS1 HIF1AN CNKSR3 TBC1D20 RALBP1 MTMR3 FLYWCH2 NIPBL TMEM86A ZNF426 SSR4 GAB2 TGIF1 KAT7 RGS2 RNF38 SYNRG PPP1R12B MRPL11 ZNF354C MSC GABARAPL2 TUT7 PRUNE2 RICTOR HSPA1A CNOT4 ARID1B AJUBA ZC3H4 CCDC93 ID2 RPRD2 PIK3R1 DAGLA USP37 S100A6 POGZ CLTB JRK SUB1 DCTN1 MED13L SIK2 RGCC FUOM RABAC1 JMY TRAFD1 ZBTB34 MIER1 CHCHD1 PTPN21 ACVR2B GPX1 ID4 WDR82 GADD45GIP1 KDM7A SIN3A NUAK1 SNX19 FNIP1 UBN1 KIF13A SMC3 LARP4B RNF169 VIRMA PSMB4 ZC3H14 HERC1 CEP350 USP49 AKR7A2 PNKD CHLSN MNT MBD3 RELL1 FYCO1 MET MLF2 HIC1 PTGDS GIT2 LARP1 CREBRF GATAD2B TRIM44 PHLDA2 MRPS23 MIDEAS USP42 HIVEP1 COPS8 RNF111 PRPF8 KLF16 SPEN RREB1 FOXF1 AURKAIP1 TP53BP1 CTDSP2 BRD8 LAMA2 PLK3 TASOR POLR1A CEP104 ZNF324 CWC22 REL LRIG2 TNS2 ROBO1 OSGIN1 MED1 ZNF773 COPE CASP8AP2 SCAF8 ARID4A KDM5B SUPT7L CNOT1 SINHCAF SKP1 MAFG CCDC167 DPP7 CD81 AKR1C3 PHC3 PPID ATRN ELK4 BRIX1 ASXL2 SSNA1 ELL EBP PHKA2 FHIP2A DDA1 NUMA1 ZSWIM4 SVIL NF1 CFL1 UBL5 RNF40 BANF1 ZNF687 TMEM147 RIN2 USP34 CASZ1 HINT1 TBX3 ATF7 CSNK1G1 CCL2 CGNL1 XPO7 NDUFAF8 CISD3 MED13 GPR107 TBC1D9 EIF3A ATF7IP FOXK1 LMAN2 MCM7 SRSF2 MRPL23 TRIM33 TSEN34 NCOA6 ILF2 GAPVD1 IL1B CDC37 TAF10 TRAF6 TMEM160 KATNAL1 NBAS POU2F1 KDM3B SBNO1 EIF4A3 NR1D2 ARHGAP35 ATRX TAF7 SLC12A7 SGPL1 SNAI2 FHOD1 CHD6 LNPEP BCL2L11 TSC1 ADAM17 KLHL26 USP9X CEBPB CHD9 SMAD7 VCPIP1 BAG5 TGFBRAP1 CXCL2 JUN ANKRD12 RPL7A RNF31 JUND RBM27 TSHZ1 MARF1 MTPN FAAP20 WAPL DAAM2 BCL9 TET2 RPL18 RHEB SRI MLLT10 ZNF629 DDRGK1 ANKRD11 FYB1 ELOC NME3 VEZF1 NPAT IL11 SNAI1 POLD3 MDM2 AKAP13 FERMT1 MAP3K3 DOP1A BOD1L1 FAM13A ACVR1B JADE1 PTCH1 ZNF282 HSPB1 ZKSCAN1 DCAF5 AKR1C2 STX17 GIGYF2 PPFIA1 MRPL28 TXNL4A GPATCH8 MSX1 DYRK2 TCP11L2 MAFB IRS2 CREBBP ZNF197 ZNF3 SPON2 AVL9 DDX6 MEF2D BBC3 SMARCC1 ZNF644 EP400 ATP5F1D POLR2G S100A4 RPL28 CLCN3 NCOR1 DDIT4L SERTAD1 CD99 BLTP3A HRAS PHF3 ITPR2 DCXR SYDE2 ANAPC11 MCRIP2 RPS19BP1 GARRE1 FBXL20 SCAF4 REV1 ZFYVE9 CLASP1 ZNF592 LSM11 ELP5 TRIM56 UBE4B AFF1 CHD8 ARHGAP32 WDR81 DDIT4 SRP19 NFE2L1 ABHD17A GON4L GPC4 ZNF507 TFAP4 TBC1D2B SHPRH R3HCC1L MPHOSPH8 TSPO PRR13 ZBTB4 STAG2 UBN2 ASXL1 KAT6B CHD4 AUP1 KANSL1 POMP DCP2 NDUFB7 ARID3A RASSF1 SMC4 SETD1A TPR ARID4B PDP1 NFX1 SP1 ZBTB10 RPS6 DAB1 UBE2S BAZ2A HCFC2 HBP1 ELOB ARHGEF7 RLF HDLBP DYRK1A SCAMP3 JMJD1C SETD7 AKR1C1 ZNF516 VPS13D PTMS UBR5 MRPL54 USP22 UBXN7 FXR1 PLEKHM3 BAX DHX8 TRIM24 MRTFB RTL8C ZKSCAN8 RSF1 THOC6 BAZ1B ZBTB16 BRD3 TUBB4B FBXL15 HEATR5B BACH1 KDM5D KLF11 PINK1 GOLGB1 CKB CNTRL CXCL1 NR3C1 JTB H2AX HELZ AHCYL1 TENM3 ETV3 RPL13 KIF13B SETD5 BAG4 USF3 ARID1A BRF2 OTUB2 MIER3 CBL SDF4 TCEA2 ANO6 TXNIP GRAMD1B ZNF646 FOXN3 MDH2 FAM222B FOS FBXL3 BABAM1 CCL7 LIN54 RPLP0 PHF21A SOCS7 KAT6A SOCS3 RBM38 NSD1 ANGPTL4 WBP1L PDPR CAVIN3 SRM ZC3H12A KMT2A ATXN7 FBXO32 ATP9A ZNF697 TUBB6 RIF1 NT5C2 COMMD5 S100A16 ZNF555 SNRPA1 WEE1 MTREX SYNE2 GUK1 SETD1B HBEGF DUSP6 PIKFYVE SMCR8 UBE2O SEC24B WAC DDB1 COL5A1 IGF2R ZNF292 DDIT3 EIF1B POP5 GTPBP1 CRTC3 PPARGC1B NQO1 EGFR SMURF1 LMTK2 TIMM13 ITPKB ZSWIM8 CDKN1B BMP4 OAZ1 HMGN3 INSR RER1 CLMP PRRC2B AP2S1 NFATC3 JMJD6 H3-3B CCDC85B HS6ST1 ELF2 USP24 SASH1 DDI2 KLF10 FIS1 MIA3 UAP1 FOXO1 RHOB PCF11 ARF5 ASB7 WNK1 RMND5A SNRPC FTL CAMSAP1 GID4 HSPA1B SPTBN1 RPL31 RNMT ZNF79 RAD54L2 B3GAT3 TRIM32 KDM4A SEMA4C NOSIP RPS19 SSH2 CUTA KMT5B BMF TAOK1 DAAM1 CD2BP2 MAP4 EIF4EBP1 EZH1 OSBP CRYBG3 TRAPPC4 ZDHHC20 DHX40 SMARCC2 TLN2 KBTBD2 ATXN1L RERE COX6B1 ANK3 MRPL41 ANKRD17 HIVEP2 PDLIM4 ZNF473 IL6 HSPG2 RPS27A RHOC TXLNG KLF4 MLLT6 RPL9 KLHL24 HECTD1 SCD SIK3 CHCHD2 ZNF609 VCL RALGAPB ZNF770 AKAP9 SNRK MDN1 RRAD TSTD2 SETD2 NSD3 BTAF1 IPMK LAMTOR1 DSTYK CDKN2A PBDC1 CNOT6L BICRAL RBM8A EMILIN1 OPHN1 TCOF1 SNRPB KDM3A ZBTB40 NOP16 ZC3H13 MYL12B TNS1 BRPF1 RAB3GAP2 TRIP12 ATG14 APRT H2AJ MEGF8
Column: 13073_2022_1036_MOESM10_ESM.xlsx-Fat_GLUC-Gene

Genes (885): PRR14 HDHD3 WDR89 SLC25A28 GPX3 NIBAN1 ZNF217 PYGL KBTBD6 IL11 GPR183 MAP3K1 AFAP1 ZNF417 IGF1R BBC3 THUMPD1 PHLDA1 DIDO1 TWIST1 KLHL24 IRS2 RIN2 TNFAIP8 C3orf38 AHDC1 ATXN7 PMEPA1 FOXK2 SRSF2 TRAF6 ZNF281 KMT2A SMOX DDX20 GPBP1 DUSP6 ZNF230 ZBTB39 SIRPA SERTAD1 PIGA BHLHE41 PLEKHM3 CKAP2 GTF2E1 TLNRD1 MARCKSL1 NKRF FOXO3 GTF3C4 TRAF2 FZD7 TRIM68 BDNF CNOT8 TRIB2 BRSK2 HSPA5 RANBP6 ZFP36L1 EZR STARD13 BACH1 IL1B GLIS2 U2AF1 S100A11 MOB3C SCN2B NCALD CAMKK1 NCS1 NUAK1 ABL2 BTG2 MAP3K8 GTF2A1 SERTAD3 SIK1 MTMR4 APPBP2 CBL RO60 KCTD20 TTF2 DIPK2A ATP2A2 ELL2 DNAJB14 TICAM1 RHBDF2 USP1 SNAI2 CLK1 EHD1 ANGPTL4 WDR55 ISG15 ATP2A3 ADRB1 CREB5 FKBP1A TXNL4A PDE4D USP35 FOS ZNF48 PTP4A1 RHOB ZSWIM6 NAB2 KDM6B TRAFD1 TRIM38 CEP97 FBXO5 ING2 TRIM13 VGLL4 NUDT19 ZNF398 ZNF331 CERT1 PLAGL2 PTGS2 ZNF764 PYGO2 CD55 GADD45B ASB7 TP53INP1 HAPLN3 HES1 PAPPA TMSB4X FOXC2 ATG12 KBTBD8 SLC7A10 MAFK HIC1 INPP5E FAM8A1 GOLPH3L LCMT2 PDGFRB SIX2 NUP50 SLC20A1 LIN54 LSM11 VHL HAND2 TADA2B SSTR3 RETREG3 ZDBF2 TFAP4 RBPMS SPOP SF1 ZNF329 SURF6 IRF1 BORCS6 RARA DENND6A TXNDC17 VPS39 SMC3 KDM3A TNFSF10 BAG3 DUSP16 OXSR1 SKIL RAB7A HAS2 CASP3 ZNF689 GLRX DDIT4 ZNF24 IFIT2 EIF4A3 SPON2 ALKBH4 RSBN1L SH2D2A CHMP1B KLF9 ID2 CDR2 PLK3 TWIST2 IFRD1 SREK1IP1 SNTB1 SLFN5 CHAMP1 LRRC15 IQCN EPAS1 ZNF549 CNOT12 POLR2L IL1R1 ARMC7 HSPA8 ZBTB10 MYH10 MIS18BP1 ZNF703 RBM26 POLR3E TSSK6 FOXF2 CTH WEE1 DDIT3 TNS4 NR3C1 PGK1 RBM24 DCUN1D3 SLC19A2 GOPC EPHA2 LARP7 CEBPD NAP1L5 FOSL1 BAHD1 ZMYND8 ZBTB34 FOXF1 RBM48 GFOD1 TOPORS MASTL COX6B1 CRISPLD2 LOXL4 DAZAP1 ZBTB11 ERF ZC3H4 EIF4G2 ZNF212 HNRNPAB HERPUD1 SASH1 GDF15 PCK1 CLPX CDKN1B R3HCC1L FZD1 ARL4D CRY2 ADRB2 MN1 TYMP FAM110B NFKBIZ SYNM DUSP8 IFFO2 IL6 RPLP1 ELOB KLF10 BCL9 NFKBIA IGF2BP1 TRARG1 NR2F2 RAB30 SSH2 RGS2 IFT70A MYOCD NUMBL RPL10 SMAD5 ADAMTS4 TBC1D9 SLC3A2 ATF4 PER1 TUBB6 ZNF317 ANK3 PPP1R3C ZNF608 BDKRB2 UBR7 ZNF71 DUSP5 MAGI3 SPOCK2 RPL18A CHST3 SLC30A1 SMAD6 TSG101 HSP90AB1 NR1D2 ZSWIM4 BBS10 MAT2B PDK4 NOL8 RFC1 HOXB9 CYCS BROX KPNA2 PTPRN KMT2E B3GNT2 TRMT1L STK17B MTCH1 NDEL1 DBP HDIP1 SRA1 HAS1 ZC3H12A ITPKB SLC7A5 MYC JOSD1 RC3H1 DACT1 DTX3L TFRC DYNLRB1 SOCS3 PLA2G2A SYAP1 SIN3A MECOM ACVR1B TBK1 EFNB1 DUSP2 RPL27 BAG5 RNF139 NAGPA HPS6 CITED4 PDP1 CSRNP1 TRIM47 KCTD2 PATZ1 EBF3 ARRDC3 TRIM24 S100P SLC7A1 PRKAR1A MTF2 GNB1 DLC1 SLC25A19 KCTD11 GEM RPL7A IRF2 GORAB RNF152 FAXDC2 ABL1 ACVR2B NECTIN1 ID4 TSKU COL14A1 N4BP1 SMAD7 TANC2 ACTBL2 FBXO45 RASSF7 IFIT3 GAB2 JUND MYL12B TMEM86A MTHFR KRT86 VEZF1 BAG4 AMIGO2 MON1B IER3 CEP68 ZFX DYRK2 MEIS1 TOR4A NAMPT MSX1 AXIN2 RERE FGFR1 IRF2BP1 HOXA5 LIF ZKSCAN4 CHD8 CEBPB TBKBP1 TPM4 ZBTB33 TBX2 BCL10 CNOT6L KAT7 CWC22 ERN1 IFIT1 FKBPL ZC3H13 EIF4A1 SRSF3 PCF11 FEM1B ACKR3 NPTX1 ZNF544 EGR2 CRYAB HES4 ZNF2 ZKSCAN8 MGA PHLDB2 JADE1 IER2 RNF113A B4GALT1 ILF2 TNS2 SSR1 PRKCSH TRIM8 TXNIP NGF MIER3 CCDC117 ELOA BMF TMEM100 ACTN4 RNF41 SLC12A7 KSR1 PNPLA5 FBXL14 THBS2 SPRED1 RMND5A RMP64 SGK1 CSRP1 FRMD6 ZUP1 ZNF451 TADA1 CERK LBP TIGD5 NUDT12 SH3RF1 ZNF202 FMNL1 KMT5B PPWD1 AHR FHL2 MAFB TUBB4B TIMP2 ETAA1 UAP1 AVPI1 ATP5MC1 PHF23 SMARCA5 GADD45A CNOT2 STX4 INHBA SHB TUBB2A WDR82 ELF2 PLEKHF2 MCM7 HIF1A POLR1F TTC32 DCAF13 ALDH1A3 SF3B4 CSTF2T FHL1 DOK1 RANBP2 PLPP3 LIPG LRFN4 NFIL3 EMD PLPP6 PER2 TRMT10C ZBTB3 TSC22D1 MIER1 RPS21 CNN1 FOXC1 FBXO32 THAP5 CREM TGIF1 DBR1 GABARAPL1 ARID5B RUNX1 PFKFB3 USP49 RNMT AKAP12 ST3GAL1 JADE2 TSHZ3 BAZ2A TSC22D2 FCER1G MESD GUK1 GXYLT1 PHLDB3 FBXL20 RGMB CGGBP1 FBXL3 EPM2AIP1 RNF19B FLT1 PAX8 HIVEP1 ACVR2A SETD1B FGF5 MIEF2 ACTB PTBP1 GPANK1 ZBTB7A EIF4H CHSY1 RBM12B NPDC1 RBMXL1 AJUBA MED13L APBB3 THAP11 ATG14 SON ZNF503 FAM217B RPL39 NR1D1 IL1RN PPP1R3D UBL5 ZNF775 PABPC4 RBBP7 SIRT1 SNAI1 CAPNS1 SCG2 AP2M1 EXOSC9 NUFIP2 PRCC GSPT2 URB2 PALS1 CD248 PRMT6 RNF122 ARHGEF39 TRIM32 CHD1 SH3D19 PDLIM4 GPRC5A CREBRF CDC42EP3 TUFT1 VDAC1 RGS3 COX4I1 MPHOSPH10 MAPKAPK2 ZNF189 ZXDB MLLT11 FANCF ZNF671 AIFM2 RAB21 PPP1R3B MBIP PNP NEDD9 HSPA1B MED18 PPA1 GEMIN6 H2BC15 RNF168 TOB2 USP36 COIL LYPD3 TNFRSF1B MAGEF1 ZBED5 KLF4 KRTAP1-5 ADAMTS1 ITSN1 ETV6 SNX33 TFPI2 ID3 DUSP4 TOB1 ING5 PRMT2IP GDI1 ZNF792 SH3PXD2A ETS2 AREG MSL2 ANPEP IFIT5 ZNF436 MARCHF1 IGFBP4 DIO2 THRB HOXC8 PHF12 RHOBTB1 LRATD2 EIF1 ESYT2 EP300 CDKN2AIP CBX4 FOSL2 WDR45B MYLIP FBRS H2BC12 ZFAND3 NOC2L ZNF574 HSPA2 OSGEP VEGFA PPM1L UBASH3B RABGGTB LDHA RTL6 RASD1 MOGS VAMP1 SECISBP2L ZBED1 BRF2 TAF1 RAD1 ZBTB38 IPMK PDE4C RSBN1 GADD45G SOCS5 CENPC TENT5B SOCS6 MAGI2 MMP9 FRAT1 FOXE1 ARID4A PCNA CXXC5 KLHL28 NR4A2 BRPF1 ARF6 LIMK1 ZNF184 YME1L1 DDX5 GPR161 NPAT ZNF3 JRK FSAF1 SETD4 RPS12 KBTBD7 UBN1 TMUB1 NR4A1 SFPQ HEYL OTUD1 FUT4 MT2A ZSCAN20 POLR1H ZNF526 RESF1 SINHCAF SH2D4A NUP153 PRR5L NNMT ZBTB5 CASP9 PLAU BMP4 YARS1 NR4A3 YRDC MAT2A TNRC6A NUMA1 ATP1B3 COPE ZNF16 ZNF518A CD274 CDC42EP2 ADNP ATF2 SSH1 UBP1 ASB13 TGFB1 ASB8 ETHE1 CHD7 CREBZF IGFBP1 S100A6 CDC37 ODC1 KLHL15 RUNX1T1 DUSP7 FEM1C TMBIM1 JUNB SETD1A AIRIM UCK2 CEMIP2 NAGK KLF3 NDRG1 ZNF746 ARID3A ITPRIP RNASEH2C RASSF1 UBE2S RPP14 RAB9A CTSL NCK1 UBA52 DCLRE1C NR2F1 HOXD9 MEPCE PIK3R4 SIAH2 PTGES RHEB NRIP1 RALY SOX9 POLD3 SPRY2 NRP2 TRAF4 RPL28 ZNF786 ELOC KLF5 VCPIP1 ATAD3B PPP4R1 CTDSP2 FRMD8 FNIP1 SIAH1 NOP56 KDM5B BABAM2 SEMA4C NUDT22 S100A16 AGAP3 HMG20A MPZL1 PROSER2 MSL1 RPL31 SPHK1 LATS2 S1PR1 FBXO31 VPS37B DIRAS3 ANGPTL2 MSC KLF6 TLE3 WWTR1 TENT5A KRT7 CREB3L2 CITED2 AARSD1 PDE1C DUSP1 CDK17 HOXC6 DDIT4L MIEF1 SBSN SNN NRDE2 USP42 SERPINE1 SYNPO2 UTP23 DKC1 TSPYL2 ZNF783 TGFBR3 PDIK1L ZNF408 REL ZBTB21 AHCYL1 COPS8 PTCH1 POLR2A PAX3 LURAP1L RBKS DNAJB4
Column: 13073_2022_1036_MOESM10_ESM.xlsx-Fat_IBMX-Gene

Genes (1296): PPP1R3D CAMKK1 SKI MAK16 TSHR SMURF2 HMGB2 SNX19 MOCS1 PPP2R2A TENT5A TMEM51 DNAJB1 UTP6 RNF44 SEMA7A GPC4 PPP4R3A PTPN1 SLC9A1 ZNF440 EIF1 PPIF HSPH1 IL1RAP ZFY PLAGL2 MAP3K14 TRIM62 NCBP2 PIGO RIN2 ZNF304 SH2B3 CD99L2 GRWD1 EIF4A3 LMNA FANCE VMP1 MYL6B KCTD5 KDM3A GAB2 CDC42EP4 IL11 GNS ZNF610 HLA-C CNOT6L TLE5 EIF4E SOX4 SLC3A2 GNAI1 SLC61A1 PEDS1 PTP4A1 RBM12 SRRT ZBTB2 MTF1 TOB1 MKRN1 GAB1 IRS1 MAGI3 MBD4 PRKD3 TENT5B LIME1 ARL5B ABT1 SPINDOC GNL1 TRIP6 ZKSCAN1 BAG5 PHF3 ZNF275 RCOR1 SND1 PTCH1 SNRPB2 CLPX EPHA2 PDZRN3 ZNF513 DOK3 DCTN1 TSLIG3A NOD1 BCAR1 DHCR24 TIMM8A GZF1 AOX1 RETREG3 CPSF6 PRRC2B ODC1 AKNA SPTY2D1 SP1 CCND2 PDLIM4 EGFR UBAP1 FBRS ITPR2 SAR1A ZBTB7A SSH1 ALG2 DEDD2 FOXF2 ESM1 LARP6 CDC25B CFLAR TGIF1 LRIG3 STARD5 MEX3C ZNF668 TUBA1C VPS11 PHLDB2 IFI6 NR2F2 ZBTB18 BHLHE41 SLC38A10 SDE2 TNFAIP8 HEATR3 ABCB9 TBC1D9B ZDHHC6 CD248 BTN2A1 PGRMC1 S1PR2 FAM222B BDKRB2 NR1D1 WDR81 SACK1G SET ZNF512B LRRC8D NMD3 TRIR VEGFA BTD L3MBTL1 RXRB CHD1 NKRF KIAA0408 BRD8 MYCL BCL3 RGS4 TRMT61A NFE2L1 GHDC LRP10 DCP1A LGR4 MSC NUAK2 ANKRD28 PHLDB1 NUCB1 MED10 KRT16 TUBB4B CBFB PPARGC1A TP53RK CHD7 TMEM140 CAMSAP2 DUSP2 PURB DDX3Y ZFYVE1 MED25 CCNL1 CASP7 PWP2 SPRY4 NRDC AFF4 SENP5 ZNF263 TWIST1 VAMP1 MEGF8 ATOH8 INPP1 TNFRSF12A SERPINH1 UCK2 ZBTB11 PNRC1 ZNF608 PTPRS ZNF579 SIX2 F11R ANO10 SMAD2 KIAA0319L LRIF1 TP53I11 USP19 NFKBIA CHP1 STX4 CERK TANGO2 RRS1 PRPF38B DHX8 C21orf91 VCPIP1 NUP98 KRT86 CEMIP2 RPP25 SLBP INKA1 ZBTB21 SLC2A3 NUP153 USP36 PLK3 ASB6 TRIM24 TMBIM6 RBM43 PPP1R15B AJUBA ZNF106 HCAR1 NACC1 DIDO1 ZBTB35 RHOG ETS2 KLHDC3 NOL11 SESN2 VPS37B LRP4 NOP56 MAPK3 FAM219A FYCO1 MMP8 INPP5K RNF145 PTRH2 DUSP10 DDX21 BMP4 TGFBR1 ZNF22 SPEG GLG1 EIF4EBP2 ATOSA PCDH7 PCDH18 SEPHS2 NR1D2 FXR1 TBC1D10A HSPA8 GTPBP4 KRAS ZBTB7B ZNF146 RAP2C PLD3 ZNF121 KCTD11 CLPTM1 SERPINE1 EZR MIDEAS ZNF398 GRN NOLC1 DKC1 FBXL3 MXD4 IRF1 BRD3 ATF5 TKT DAXX ANKRD27 SKIL PLAUR RAD21 ADAMTS1 CDC25A VAPA OTUD1 INKA2 UBXN7 RGS3 KIF5B CEBPB BEND3 ACACA ABCA1 ARGLU1 SOCS4 PTPRK SLC25A22 LRRC4 UAP1 TOMM40 POM121C MBD1 BCL6 ALDH1B1 FASN RNF38 BRPF3 HEATR5B RBM8A EZH1 TRIB3 UTP14A CUL7 TMEM37 SPTBN1 DHCR7 POP1 THAP12 SIRT1 MLST8 IPPK ZNF469 TRAF2 DOK1 LRBA NFKB2 NCKAP5L ACAA1 NOP53 MTARC1 BPHL ETV3 TCP11L2 PLXNB3 USP49 ATF7 EIF2S1 ASS1 CD2BP2 C3 SMTN H3-3B ABCC6 NCSTN TRMT10C EIF3J ALDOA TOR3A CTDSP2 SNAI1 RYBP ZBTB44 RP1L1 PLTP RPS6KA4 SLC20A1 GTF2A2 DDB1 CCNG2 ZNF572 C1orf198 BMPR1A ARL4C RHOB SIX1 TASOR2 ABTB1 TIMP3 UBE2G1 SPEN TSHZ3 ANTXR2 RRP9 MAP7D1 AKAP9 KLHL24 TAF13 LMNB2 SFPQ XBP1 LRRC8A KXD1 TBCC ERN1 PLEKHG3 C11orf24 BRPF1 ZNF408 FZD7 FHIP2B MCL1 ABHD5 CCL7 DYRK1B ABHD10 NECTIN2 BTG2 RMND5A MIA3 RBMS2 ANP32E TIMP1 PCGF1 GAN SLC19A3 ZKSCAN8 SMAD6 CNOT9 MRTO4 SF3B4 KLF9 UPP1 FOSL2 PPRC1 HERC1 STX11 PTGFRN TFRC HEXIM1 MAF1 HES4 SCD RASGEF1B WAPL HIC1 WDR5 WDR48 RHBDD2 TRIOBP AKAP1 DOT1L STK40 PRELP ARHGEF26 PIK3CA SEH1L NOP16 ITM2C QPRT TSPYL2 PPP1R3B WEE1 GPR108 CACNB1 NSD3 ZNF746 MARF1 RAD52 KLHL25 THBD MALT1 WIPI1 CHUK BAG4 ARRDC3 CYB5R1 FDXR ZBTB9 TMEM94 PUS1 QPCT THOC5 MTOR CENPN MIS18BP1 GPN2 PPAT TBC1D17 BSG MOB3C BAG3 ZNF703 NECTIN1 AKAP13 EFNB1 AGBL5 LRRC32 NAA40 GBP2 SRSF2 TAMALIN WDR43 LRRC8B KRT79 UTP11 S100A11 PARD3 PAFAH1B1 YIPF3 YWHAZ CPD ACVR2B MEX3A ORMDL3 POFUT4 RETSAT PMEPA1 PSMG3 GTF3A BAZ1A HSPA5 TIMM17A CHSY1 ID3 DCAF13 PIGS PTBP1 CPSF7 SIAE GPR3 GATA2 ANK3 IRX2 RBM19 EHD1 MAP2K7 RESF1 ZFP36L2 INSR PDPR EEF2 LRP8 UFM1 FHOD1 HSPA1A PINK1 RBM15 ACTG1 TUBB6 AP1B1 RHBDL1 LRP1 IGF2R PSMD11 IPMK GLS CBX4 TAF7 COG4 CKS2 UBE2N MYO1C DUSP4 MIDN DYRK1A NUMBL JUN INTS6L RBM22 CMTM3 IFNGR1 PNO1 CREBL2 EPHX1 SLC30A1 NDUFAF4 IRF2 TKFC VAT1 FTSJ3 SERPINB8 DNAJC2 MAT2B PLK2 NR4A3 POLD3 TTYH3 PDK2 RNF144B SNAI2 GTF2E1 NLRX1 HLX BRICD5 RUSC1 ARMC8 MCM2 ANKRD13D JADE2 KLF3 NUFIP2 ANK2 SF3B3 SLC25A32 TULP3 ACACB PCF11 BHLHE40 DNTTIP2 AHDC1 TNFSF10 PRKDC LYAR RIPK1 TLN2 CITED2 BRD2 PPP1R18 MYC CD58 KDM6B MAT2A CCDC137 SLC2A1 NSF EMC3 PFKL TSC22D2 IER5 SLC25A6 SOCS5 SNX4 PIK3R1 ATRN PPP2R5B CCR1 JAG2 MAP2K3 PSAP PPARGC1B FHIP2A AGFG2 NCOA5 YWHAH FAM8A1 RAB1A SBDS LONRF3 ADORA1 RFTN2 PPARD JUND HNRNPAB FAM110B FHL2 SLC35C1 LTF ZNF189 HAPSTR1 WBP1L NGF IFFO2 CSRNP1 ILF2 LOXL4 RUSC2 MED4 GEM FSCN1 TAF5L WDR75 FOXC2 OPLAH CTSA FGFR1OP2 BAG6 RHEB RNF123 KNSTRN HDAC5 CSF1 HIF1A ATXN7 MID1IP1 GNPAT APP TNS2 ARF4 BAK1 GNL3 HNRNPDL SIK1 MAFF KPNA2 HERPUD1 ZBTB5 MPHOSPH10 MYL12B GRSF1 MXD1 ZNF260 RRP1 SURF1 MAN2B1 PRMT2IP TRIM8 CRAMP1 POM121 DNAJB5 IWS1 AGFG1 KANSL1 ATP6V1G1 RSBN1 NPAT AHCTF1 ABRACL B3GNT2 DGCR6L PKP2 AEN NSUN2 LUZP1 TNFRSF21 PHKA2 TOB2 PUS10 CTSD E2F6 C1QTNF1 STX7 HEXIM2 ZNF24 APOL6 EBF1 SMOX HAUS5 FOXK1 HSPA2 RBMXL1 RBBP6 TMEM86A HTT TSSC4 ZNF211 TAP1 KAZN NUP58 SEC24B TUBB2A PLAG1 AMPH ZNF697 RAB19 KBTBD8 PCBP4 ARL4A ARID4B BMF EREG PDCD11 TRAF4 GOSR1 BCCIP ALDH1L1 PPARA TUFT1 RARA ATP13A3 POLR2H AKR1B1 PTPN2 PNPLA5 UTP15 ZMYND8 DDX5 AP5B1 TRAP1 ACTB SRSF5 DCUN1D3 CBL UBIAD1 MIEF1 SNRNP200 FRAT1 PABPC1 IP6K3 HSPA4 ZCCHC10 TGFB1 MOB3A ZNF574 PHF23 BACH1 HSPA1B MTCL2 PXDC1 RIOK2 ZYX S1PR1 SAMD1 NOP58 CDKN2B DLGAP5 POLR1C DHX15 UTP18 CDKN1B SRSF7 DUSP5 CSDE1 BTBD3 ROBO1 BRIX1 CILK1 FAXDC2 PSPC1 SQLE LMBR1L PDLIM7 RNF146 EMP3 CD96 URGCP AMD1 CCDC69 ALMS1 LIMD1 TRIM35 ZMYM5 ID2 SOWAHC RPS6KA1 PTGR3 SF1 CDR2L PRKCD TOP1 ETS1 S100A16 RPF2 ZNF844 NCS1 SRSF6 VPS51 RBM24 HADHA EIF1B CDR2 TPP1 MAD2L1BP POLR1E KPNA5 KLC2 NR3C1 PTPRA OSGIN1 SLC7A5 HNRNPF RPL7L1 SPART ARHGAP32 EIF4A1 ANO6 JMY YTHDF2 ANKRD10 SRSF3 IFIT3 RANBP2 SLC27A1 PACS1 IREB2 PSMD12 LIG4 MICALL2 RBMX RRAD KLF10 PI4KA FASTKD5 SOX8 SERTAD3 RNF6 NDEL1 ZNF503 TNFRSF1B SUMF2 GATAD2B HELZ CD274 CCDC117 GCLM TDG GID4 TMEM41B CBARP KHNYN PDGFA EIF1AD TNFRSF10D ANGPTL8 ACO1 TFAP4 COQ8A ICOSLG CWC22 KIF23 SACS SYNJ2 UBTF EPM2AIP1 ARID5B PHF21A NUP54 HMGCR UBC WDR31 UBE2G2 ARNT NR6A1 BAIAP2 NUMA1 IFIT2 STK17A ZBTB24 NR2F6 PITPNA DEGS1 ARK2N DUSP7 CLK4 ZNF143 VPS13D PIP5K1A TMEM39A TAOK2 SPG11 FAM76B TRAF5 ZFAND5 PLEKHO2 SDC4 PDK4 GAS1 PELO CRNKL1 PELI1 ATG9A PDE12 PUM1 RNF41 INTS1 TNFRSF1A SIN3A JMJD6 NCAPD2 WLS G0S2 GLUD1 KAT7 WIPI2 SURF6 URB2 TLE3 ADAMTS15 ZNF766 HYCC2 BYSL SUB1 ATP6AP1 ALAS1 SAP30BP U2AF1 CEBPD RHOU PLEKHG2 SPDL1 WASF2 CDC42EP1 RETREG2 FLOT2 TYRO3 SLC25A25 RGS2 VASP GLUL ARFGAP3 STARD13 MIER3 ABCF2 TSC2 MSX1 SYNCRIP MAP3K11 FHL3 ARHGEF16 HES1 TCF3 MRPL17 IFNAR1 SEC24A RBM38 LIPG RNF25 BCOR WTIP GLIS2 FBXL12 ID1 MTMR14 BTG1 COIL ZNF510 PIK3R3 BCL2L1 ANXA6 HMCN1 INPP5E INO80E ATP9A AMER1 RBM28 PLPP1 LBR GADD45A SS18L2 WDR33 ATG13 IRS2 LAMB2 PLAU ZNF35 GPATCH2L PUS7 MYH14 DDX17 H2AX IRF2BP2 FOXP1 UBE2S GCH1 NCK1 OTUD3 AKAP5 EFHD2 ZBTB10 ANGPTL4 GRPEL2 ANKRD52 AHR COX19 RPP14 VDR IER3 TXNL4B FBXL19 BAG2 CHI3L1 DGCR8 TRANK1 LATS2 ZNF200 ANKZF1 ATG2A NAA15 ETAA1 ARL4D PLEKHH3 AHCY S100A2 ZC3H4 GLCCI1 KDM3B ZBED5 KLF16 ATG14 ADNP TRIM38 CTSF ACOX1 C1orf174 OSBP MIER2 SLF2 CRAT ARL8A IRF8 TOP3A CEP85 SPRY1 RASSF1 SLC12A6 ZFP90 ZNF329 BAHD1 CARD10 NOL9 ZNF316 PC PEX10 CCDC28A RERE APEH PTGFR ZC3H12A RNF4 NOG SMAP1 ARID1A SHB TENT4A ZNF134 PNP FBXO32 SERTAD1 ZBTB16 SPRED1 RBM10 NUDT22 DUSP8 TMEM70 ACSL4 DUSP14 GCC1 GRK2 PHYKPL MARK2 SERPINB9 DAAM2 ATG16L1 IL1B SLC43A1 TNFRSF10B KRT10 ADO SNRK IL4R GAS2L2 TFEB DUSP1 ARID4A DDIT4L IER2 OPTN ZNF16 ADAMTS4 CCNK NANP NIP7 OAF CLCN7 GRPEL1 CSK MTA2 RFLNB RIOK1 PPP1R3C PA2G4 PLXNB1 HIVEP3 CXXC5 PNN BBC3 FAM13B KIAA0232 RCAN1 HBEGF NFKBIE TMA7 ZNHIT6 PRNP ATOSB METTL14 LFNG SPTAN1 CNNM3 BCL2L11 NIT1 ZBTB1 BLTP3A DHX40 ZNF584 REEP2 LGALS3BP BRSK2 LGALS3 TNFAIP3 NOAZFP RBM14 ACO2 DDX20 MARCKSL1 HBP1 RBM3 UNC5B PISD MAPK1IP1L ARID1B NOP2 TXLNG SOX9 DYNLL2 ACP6 FRMD8 AKAP8 UBE3A ARPC5L ARAP1 FOSL1 E2F4 ALKBH5 NBR1 LURAP1L OS9 CWC25 HIVEP2 RBM39 RALBP1 VPS39 LTV1 MTHFD1 ZNF217 BCL2L2 SRF CEBPG RNF141 TP53BP2 ZNF800 SSH2 LRIG1 G3BP1 MYBPH CRKL YTHDF1 HNRNPH1 YRDC CRTAP HNRNPA0 ARHGAP23 SOX13 UBP1 ACTR3 ERF CCL2 MCM7 IMP3 SEMA4C NIFK RRP1B UGCG GTPBP1 POMT2 CHST3 UTP3 NUS1 FOXF1 MPZL1 PGM1 ATF4 SMURF1 SIK2 ATF7IP GAA PAK1IP1 SVIL ZFP36L1 MAFB KRT18 KDM5B CREBRF SPSB1 RAP1GDS1 GFOD1 TSC22D4 FAM20C SORT1 AOC3 TAB1 LARP4 UBE4B HOXA5 C1orf52 BLOC1S2 HSPG2 RBM25 PI4KB OPA3
Column: 13073_2022_1036_MOESM10_ESM.xlsx-Fat_IGF1-Gene

Paper: PMC8925074 (part 1 of 11)
